Source: Rummagene, which extracts columns of genes from supplementary tables. Genes are given as human symbols even where the study used another organism, and not in the table's order.

Genes (198): AREG, NR4A2, CXCL10, G0S2, TNFAIP8, SQSTM1, CXCL2, EIF1, ETS2, DENND5A, CEBPB, TNIP2, MAFF, GCH1, PDLIM5, IFNGR2, KLF2, FOS, BCL3, IL6ST, NFE2L2, TRIB1, RHOB, INHBA, TNFAIP2, ZFP36, TNIP1, NFKB1, CCL20, IL15RA, BCL2A1, IER5, GFPT2, NAMPT, ID2, FUT4, DNAJB4, CSF1, SERPINE1, FJX1, CXCL11, BCL6, IFIT2, ABCA1, B4GALT1, TNFAIP6, CCND1, IL1B, IRF1, MXD1, B4GALT5, TIPARP, SDC4, IL1A, IRS2, KDM6B, JUN, SGK1, BTG2, CDKN1A, F3, SNN, ICAM1, LAMB3, NFAT5, CXCL3, BTG3, TSC22D1, PFKFB3, TNFRSF9, RELB, CLCF1, TNC, STAT5A, IER2, PTGER4, TGIF1, CCL4, CFLAR, EGR2, ZBTB10, FOSB, PLEK, PER1, TNF, BTG1, PANX1, CXCL1, IL12B, KLF10, IL7R, SOD2, CEBPD, PDE4B, IER3, ZC3H12A, RELA, EGR3, IL18, GPR183, CD83, GADD45B, BIRC2, KYNU, CCRL2, MAP2K3, TUBB2A, MCL1, REL, BHLHE40, SLC16A6, SAT1, DUSP1, PNRC1, EHD1, PTGS2, DUSP2, VEGFA, KLF6, ATP2B1, BMP2, MSC, GADD45A, CD80, SIK1, SLC2A3, CXCL6, RCAN1, ACKR3, CD44, FOSL2, IFIH1, NFIL3, TNFSF9, PTPRE, IL23A, LIF, PLAUR, SERPINB2, CCL2, PTX3, CCNL1, ATF3, KLF4, TNFAIP3, HES1, NINJ1, SOCS3, NR4A1, OLR1, F2RL1, CSF2, DRAM1, SPSB1, TRAF1, TLR2, SERPINB8, DUSP5, PPP1R15A, YRDC, NFKBIA, DUSP4, KLF9, CD69, PLK2, PHLDA1, CCL5, RIGI, PMEPA1, HBEGF, MARCKS, SPHK1, TRIP10, NFKB2, EGR1, NR4A3, RIPK2, IL6, GEM, MYC, BIRC3, LDLR, SLC2A6, EFNA1, LITAF, JUNB, EDN1, PLAU, RNF19B, JAG1, NFKBIE, PHLDA2, FOSL1, ICOSLG, MAP3K8, SMAD3, TAP1, TANK
Column: DataSheet1.xlsx-ST_3-Table_S3_Genes_regulated_by_NF-κB_in_response_to_TNFα
Caption: Click here for additional data file

Paper: PMC9816435
